Paper: PMC9234122
Gene lists read by software from the paper's tables and supplementary files (Rummagene). Names were converted to human gene symbols, whatever the organism studied; row order is not kept.

Column: fonc-12-877613.nxml--GENE
Caption: cell factor IL6, EMT markers ZEB-1 and SNAI1, and wnt-signaling genes WNT5A and WNT7B (**Table 1**)  CRPC-associated genes selected for qPCR analysisBetween CRPC lines per original cell lineVCAPARPSAFKBP5AR-V7CYP17A1AKR1C3SRD5A1GRSGK1MYCIL6ZEB-1SNAI1WNT5AWNT7B
Genes (11): AKR1C3, AR, CYP17A1, FKBP5, IL6, MYC, SGK1, SNAI1, SRD5A1, WNT5A, WNT7B
